Paper: PMC10778393
Source: Rummagene, which extracts columns of genes from supplementary tables. Genes are given as human symbols even where the study used another organism, and not in the table's order.

Column: cells-13-00066.nxml--mRNA_Substrate
Genes (5): AXL, BCL2, SOCS2, MMP2, SOX2
